Gene lists read by software from the paper's tables and supplementary files (Rummagene). Names were converted to human gene symbols, whatever the organism studied; row order is not kept.

Genes (472): AASS ABCA5 ABCG1 ABHD12 ACAP1 ACKR4 ACTA2 ADA ADAMTS5 ADGRF1 ADGRF5 ADTRP AFAP1L2 AGR2 AGXT AIF1 AIM2 AIP AKT3 ALKBH5 AOAH APBB2 APOBEC3F APOBEC3G APOC1 APPL1 AQP6 ARHGAP18 ARHGAP9 ARNT ASAP2 ASL ASXL2 ASXL3 ATP5MF ATP6V0A4 ATP6V0D2 ATP7B ATP9B ATXN7 B4GALT7 BAD BAX BBLN BCL2A1 BCL9 BCOR BID BIN2 BIRC5 BMPR1B BST2 BTN3A2 C11orf71 C1QA C1QB C1QC C1S C1orf162 C2 C3 C5orf22 C6orf62 CADM1 CADM4 CALHM6 CALM1 CAMSAP2 CARD16 CASP1 CASZ1 CAVIN3 CCDC167 CCDC22 CCL13 CCL18 CCL19 CCL5 CD14 CD163 CD3D CD48 CD52 CD79B CDH1 CDKN1A CDKN3 CENPU CFAP97 CFB CFD CFLAR CHPF2 CIMAP1B CLCN3 CLDN8 CLEC2B CLNK CLSTN2 CMTM4 CNNM3 CNOT7 CNPY3 CNTN1 COBLL1 COL4A3 CORO1A CPE CPNE3 CRIPT CRK CRLS1 CST6 CST7 CSTA CTTNBP2 CXCL10 CXCL11 CXCL13 CXCL9 CXCR6 DACH2 DACT1 DAPL1 DCTN2 DDIT3 DDX17 DENND4C DICER1 DLAT DNAL1 DNLZ DNMBP DNPH1 DUS1L E4F1 EDEM3 EEF1D EFHD2 EFNA5 EGF EIF3G EIF4E ELF5 ELOVL5 EMP3 ENAM ERMP1 ESRRG EVI5 FAAP20 FARP1 FBXL17 FCGR1A FECH FGF9 FKBP11 FLAD1 FOLR2 FRMD3 FRMD4A FRY FSTL3 GABRA2 GART GATAD2B GBP1 GBP2 GBP5 GFUS GIGYF2 GLTP GMCL1 GMEB1 GNE GPR171 GPX4 GRHL2 GSE1 GYPC GZMA GZMB GZMH GZMK HCK HCST HIPK2 HMG20B HMGCS2 HNRNPA0 HOOK3 ICAM3 IDO1 IFI35 IFITM1 IFNLR1 IGFLR1 IGSF6 IL32 INHBA IRF7 IRS2 ISG20 ITGAL KCNJ3 KDM5C KDM6A KIF16B KMT2D KRT222 LACTB2 LAIR2 LAPTM5 LARP7 LCP2 LGR5 LIFR LIMCH1 LIN37 LIPH LMLN LRATD1 LRG1 LRPPRC LRRC2 LRRC43 LSM7 LSP1 LST1 LTB LTF LYZ MAGEB4 MAGI1 MAP3K15 MAP4K1 MAP4K4 MAPK1IP1L MBOAT2 MCM9 MCUB MDM4 MECP2 MED13 MED4 MEX3D MFSD6 MGMT MIDEAS MINDY2 MMP7 MPPED2 MRPL30 MRPL54 MS4A4A MSI2 MTMR4 MTPN MXRA5 N4BP2L2 NAA25 NAP1L2 NCAPH2 NCF1 NCF2 NCF4 NDUFA11 NDUFA3 NDUFS6 NEDD4L NEK6 NFIB NHSL1 NICOL1 NIPAL3 NKAIN4 NKAP NKG7 NLRC5 NNMT NOSIP NOTCH3 NR2F2 NTHL1 NUCKS1 NUDT1 OBSCN OGFOD3 OGG1 OGT PCDHB16 PCDHB3 PCLAF PCNX2 PDE12 PDE4A PDLIM4 PER2 PGLS PHPT1 PHTF1 PIGW PIK3C2B PIN1 PLA2G7 PLAAT4 PLAC8 PLAGL1 PLCL1 PLEK PLEKHM3 PLEKHO1 PM20D2 PNKP PNPLA4 POLR2I POU6F1 PPA2 PPDPF PPM1K PPP1R14B PPP1R7 PPP2R1B PRDM16 PRKAA1 PRKAR1A PROCR PRR15 PRRC1 PRSS16 PSMB10 PSMB9 PTBP3 PTGR3 PTPN13 PTPN2 PTPRC PTPRN2 PTRH1 PTTG1 PYCARD RAB11FIP1 RAB14 RAD51D RAPH1 RBM25 REG1A REPS2 RIMKLB RIT1 RNASEH2C RNF144A RNPC3 RORB RP2 RPH3AL RPL22L1 RPS15 RPS19BP1 RPS4Y1 RPS8 RRM2 RSRP1 S100A1 S100A8 S100A9 S100B SAC3D1 SAMHD1 SART1 SCAMP1 SCARB2 SCO2 SDF2L1 SELENOM SELENOP SEMA6D SERINC5 SERTAD4 SETBP1 SGK2 SIGLEC1 SIM1 SLA SLA2 SLAMF7 SLAMF8 SLC12A2 SLC16A7 SLC1A3 SLC25A37 SLC26A7 SLC35G1 SLC49A4 SLC5A3 SLC6A8 SMAD4 SMARCA2 SMIM1 SMURF2 SNX20 SPACA9 SPATA33 SPIN4 SPRED2 SRSF11 STAB1 STARD10 STAT1 STAT4 STX4 SYCE1L TAF15 TAOK1 TAP1 TARS3 TBC1D4 TCEANC TCF7L2 TENT2 TFAP2A TFCP2L1 TFPT THBS1 THNSL1 THSD4 THSD7A TIMM13 TIMP1 TIPE2 TM2D1 TMEM54 TMT1A TNMD TOP6BL TP53INP2 TPRN TRA2A TRAK1 TRAPPC5 TRIL TRPC1 TSPYL1 TSPYL5 TXNIP TYROBP U2SURP UACA UBXN7 VPS51 VSIG4 VTI1A WAC WDR20 WHR1 WNT6 WSB1 XCL1 XK YTHDC2 ZBTB41 ZC3HAV1L ZFAND6 ZKSCAN8 ZNF101 ZNF236 ZNF264 ZNF576 ZNF677 ZNF683 ZNF709 ZNF836
Column: 41598_2018_23492_MOESM2_ESM.xlsx-Supplementary_Dataset_S1-Unnamed_1
Caption: fold change >2.0, which include 249 up-regulated genes and 253 down-regulated genes (Supplementary Dataset **S1**)  Supplementary Dataset 1–5

Genes (5): CDH1 EGF EIF4E PLEK SMARCA2
Column: 41598_2018_Article_23492.nxml--Protein_1
Caption: DEG was scored according to degree centrality, betweenness centrality and subgraph centrality respectively (Table **2**)  Top 5 genes evaluated by degree centrality, betweenness centrality and subgraph centrality in the protein-protein interaction networkCXCL10STAT1CXCL9CCL5IRF7

Genes (5): CCL5 CXCL10 CXCL9 IRF7 STAT1
Column: 41598_2018_Article_23492.nxml--Protein_2

Paper: PMC5864740
